Gene lists read by software from the paper's tables and supplementary files (Rummagene). Names were converted to human gene symbols, whatever the organism studied; row order is not kept.

Genes (8): CCDC85C, EGFR, NXPH1, RORC, SRD5A2, SYCE3, TBP, WNT2B
Column: 13293_2024_Article_644.nxml-Table_4-Genes

Genes (10): AMHR2, CFTR, HSD17B6, IFITM1, LHCGR, LHX9, NOBOX, POU5F1, WNT4, ZFPM2
Column: 13293_2024_644_MOESM2_ESM.docx-1-Genes

Genes (10): AMHR2, BMP8B, CFTR, HSD17B6, IFITM1, LHX9, NOBOX, POU5F1, WNT4, ZFPM2
Column: 13293_2024_644_MOESM2_ESM.docx-4-Genes

Paper: PMC11367908
